Source: Rummagene, which extracts columns of genes from supplementary tables. Genes are given as human symbols even where the study used another organism, and not in the table's order.

Genes (15): BTLA, CCR7, CD163, CD19, CD38, CD40, CD80, CD86, CD8A, CX3CR1, DPP4, IL3RA, NCAM1, PTPRC, THBD
Column: ppat.1010282.s010.xlsx-Table_S4-Marker
Caption: lacked matching PBMC samples for the 1 day and 28 days post immunization timepoints (**S4 Table**)  List of antibodies used for high parameter flow cytometry.Three separate staining panels for the detection of DC subsets, monocytes, T cells and NK cells are shown.(XLSX)  Click here for additional data file

Genes (14): CCR7, CD14, CD19, CD38, CD4, CD69, CD8A, CTLA4, CXCR3, CXCR5, CXCR6, FOXP3, IL7R, NCAM1
Column: ppat.1010282.s010.xlsx-Table_S4-Marker_2

Genes (12): CD14, CD19, CD33, CD38, CD4, CD8A, IL7R, KIT, KLRB1, NCAM1, PTGDR2, PTPRC
Column: ppat.1010282.s011.xlsx-Table_S5-Antigen
Caption: priming dose of PfSPZ from an IMRAS subject who dropped out of the trial (**S5 Table**)  List of CITEseq antibodies.(XLSX)  Click here for additional data file

Paper: PMC8843222
